Paper: PMC8169750
Gene lists read by software from the paper's tables and supplementary files (Rummagene). Names were converted to human gene symbols, whatever the organism studied; row order is not kept.

Column: 13770_2021_Article_330.nxml--Abbreviation
Caption: transcription of RNA into cDNA and its amplification. Following the manufacturer’s protocol, RNA samples (**3**)  Primer pairs for RT-PCR studySPARCMAP2SYPGLASTNEFMNEUROG1NESTBB3NGFBDNFGDNFNeuNMyf5MYOD1TPMACTA1GAPDH
Genes (13): ACTA1, BDNF, GAPDH, GDNF, MAP2, MYOD1, NEFM, NES, NEUROG1, NGF, SLC1A3, SPARC, SYP
